Paper: PMC6785881
Source: Rummagene, which extracts columns of genes from supplementary tables. Genes are given as human symbols even where the study used another organism, and not in the table's order.

Column: 40104_2019_387_MOESM1_ESM.docx-0-Target_gene
Caption: recognition receptors (PRRs), cytokines and barrier function factors can be found in Additional file **1**  Table S1. List of primers used in the present study. Table S2. The growth performance of pigs. Table S3. The pH of colonic digesta and the diversity estimation of 16S rRNA gene libraries from microbiota in the colonic digesta. Table S4. The top 30 OTUs in the colonic digesta of pigs. Figure S1. Alpha diversity analysis of colonic microbiota. Rarefaction curves for OTUs (a) and rank-abundance curves (b) of average reads. Figure S2. Heat-map of top 30 genera in the colonic digesta. (DOCX 233 kb)
Genes (19): FFAR2, MUC4, IL4, IL6, DEFB1, IL13, DEFB4A, TJP1, IL10, MUC2, TLR2, IL18, IL5, NOD2, IL2, TLR4, FFAR3, NFKB1, NOD1
